Paper: PMC13643995 (part 2 of 4)
Source: Rummagene, which extracts columns of genes from supplementary tables. Genes are given as human symbols even where the study used another organism, and not in the table's order.

Column: 12933_2026_3273_MOESM2_ESM.xlsx-Supplementary_Table_S6-Unnamed_16
Genes (894): MRI1 PMCH RAB33A NTF4 CCL3 IMPG1 SORBS1 KLK7 NRP2 SPINK1 FUT8 CLUL1 MMP12 LEFTY2 FCGR2B TNXB CEACAM6 SPON1 GPR15LG ARHGAP1 GAS6 PTH SART1 IDO1 IQGAP2 MRPL46 GSTA1 PTPRR ANGPTL1 ISM2 ICOSLG PFDN4 EXOSC10 PHYKPL SBSN MRPL28 MCEE SKAP1 UXS1 KRT6C GOT1 PPIE CSRP3 CTSO PADI2 PRKCQ ACY3 CSTB CEACAM18 RRP15 FGF19 PIK3IP1 SERPINA12 MDGA1 EFNA4 TFPI SCLY CASP10 GOLM2 CCL20 IL24 SMPDL3A NOS2 CEP350 ATP6V1D MFAP3L MET SHC1 MAN1A2 SIGLEC7 TFF3 EPN1 AMIGO1 GNAS HRG TNFRSF8 EREG FCAR CEACAM1 SIGLEC9 LYSMD3 PTGR1 PRTG FOXO3 AXL NBL1 IL17RB ENTPD2 HRC NDUFS6 CA11 PER3 COL4A4 ERN1 HBZ ACHE TNFRSF10B ANGPT2 AP1G2 GHRL USP47 CAPG ACOX1 SELE NRP1 DCXR LSP1 TMEM25 TPRKB TIMP4 HHEX GRIN2B IL12RB1 CXCL5 WDR46 VSIR ADAM12 RPL14 GNE APLP1 SMPDL3B DAG1 GALNT2 THOP1 AKR7L CD300LG MRPL58 PDRG1 TYMP ABCA2 C2CD2L CCN2 QPCT CXCL12 CA14 PLA2G10 C1orf116 OMP RNASE4 CPOX PXN OSCAR COL18A1 INPP5D CNTN1 RNF4 TYRO3 MAPK9 CST1 P4HB CYB5A DYNLT3 CEACAM5 MFGE8 C1orf56 CEACAM3 TINAGL1 GALNT3 TNFRSF19 IGFBP3 PLA2G2A TGFBR3 ENTPD6 SIGLEC10 CD109 NAA10 FCRL5 TPMT PI16 TPSAB1 DPT TNFRSF4 INHBC NPTX1 AHNAK FCN1 CCDC50 ENO1 BTC DCBLD2 CDKN1A PSTPIP2 IDS IL1R1 CLEC4A MYO6 ACTN4 OSBPL2 TP53 BST2 PON3 ORM1 IMMT ST3GAL1 GAS2 PNPT1 DAND5 OBP2B CPVL TMPRSS15 FGF5 HSBP1 C2 BATF GPKOW CD300LF IDI2 MED21 CTSD DCC RTBDN DCN AAMDC LAMA4 MYH4 AGBL2 ADAMTS15 CILP PODXL2 ULBP2 PSPN JAM2 COMP IMPA1 PSRC1 CES2 ANGPTL2 DPP10 SIT1 SPINT1 REG3A IL12RB2 NPTN BCAT2 GC ADIPOQ VWF SMOC2 PTPRN2 F10 GSTP1 C1GALT1C1 IGSF8 SLC39A14 LUZP2 SUGT1 IL18RAP THBS4 RLN2 CD34 CD38 KEL CSNK2A1 CEMIP2 NDST1 PDCD6 IL19 DSCAM NRCAM CORO1A MTSS1 S100A11 FLT4 RAD23B GGT5 HK2 BMP6 CD74 TNPO1 PVR EPHA4 PODXL GFRA1 RIPK4 NPHS2 GAST PQBP1 PRRT3 C3 CHM SIGLEC6 ATP6AP2 DGCR6 PRDX5 IGFBP1 CD8A RAD51 ACAN CSNK1D LAG3 IL17A TCN1 TMED10 KLK6 VCAM1 VPS4B SCGN SHPK OSMR SERPINF2 ATF2 LRIG1 NFX1 CTSE PRSS8 FUS SUMF1 EPHA10 PLXDC2 CAPN3 LCAT CD3G CREG1 DKK4 LIF CCND2 CEP164 LPO VAT1 TIMP3 SERPINA11 NXPH3 ADH1B GH1 PDCD1LG2 IL6R NOTCH3 CCER2 RGL2 MYOC RNF31 GPC5 ADGRD1 REXO2 CEP112 LRRC37A2 LPL LGMN SH2D1A TLR1 AGRN PPP1R14D TMOD4 GUCA2A CDH4 FAM3D LRP11 GP2 SFRP1 FGFR4 TTR SSC4D IL33R LELP1 PSG1 CCL16 FN1 REN EFEMP1 CD93 MOG LDLR PCNA APOBR IL1RN PAM FOSB HMOX2 VSIG4 FNDC1 CBLIF CARHSP1 CLMP GHRHR PLAT SCGB1A1 IL2 ENOX2 SPP1 COLEC12 TAGLN3 CLEC6A MERTK FKBP7 SEZ6L PTPRH IFNAR1 ARHGEF5 THPO PDCL2 MAP1LC3B2 NUDT2 DYNLT1 INSL3 EIF5 ANGPTL4 EPO FLI1 CHI3L1 SMC3 TOP1MT HAVCR1 MMP15 LRP2 CD207 PRDX6 LBP HSD17B3 EFCAB14 CDC27 DNPEP F7 ENPP5 IL25 SOX2 PPY MAMDC2 PTPRZ1 TNFRSF13C TPPP3 FCGR3B WASL INSL5 ERI1 CANT1 PGF TFAP2A ACE2 PKD1 GUK1 TSPAN1 RBKS SAFB2 NTRK3 VWA5A PDGFC PRCP SCIN DPEP1 SPARCL1 ROBO2 RET CPB1 TOP1 DTX2 CLEC11A IL36A TEX101 WASF3 CLEC1A IGF2R RGMA CSF2 CD99 LDLRAP1 CPA4 AMIGO2 NFU1 BTN1A1 MB BCL2L15 WIF1 TPPP2 IGFBPL1 MEGF9 TP53BP1 TCOF1 LMNB1 CD160 CD48 CCN3 FAS SLAMF7 CDK1 NMI DSG4 BAIAP2 PTPRB DNAJB1 TNFSF13 GCG CTSH REG3G TSHB AKR1B1 ANGPTL7 RARRES1 CXCL13 C4BPB PRSS2 CLPS IL6 BSG SAT2 IGFBP7 CPE CD200 FAM3C C9 LILRB5 NGRN TEF IFI30 SEPTIN7 CD2AP DSG2 S100G NT5C1A CXADR NPHS1 NAGPA RSPO3 CD164 TNR DLL1 ANKRA2 VPS37A ANPEP CD226 VEGFD LY6D IL21R MAPT BID CSF2RA PEPD BPIFB1 NMRK2 MPRIP MTIF3 ICAM5 TRIM21 SEMA3F GHR GIPC2 CDC123 ITGAX SNCG RARRES2 PLAUR NOMO1 CD5L IL17RA MAPK13 SMAD1 PTPRF DDX25 NFKB2 GZMB IL5 JMJD1C UMOD DNAJB8 FGFBP2 CD302 HADH BNIP2 SERPINF1 LGALS1 CTBS CEACAM20 IGSF3 PDGFA NOS3 LYPLA2 AGRP PLTP KLK12 CEACAM21 ADAM9 CEACAM16 MSLN SPAG1 GRIK2 NAP1L4 PCDHB15 KLK11 VTCN1 CCL27 MBL2 SDC4 FOLR3 LPA FOLR2 ARSA PLXNB2 IL17C ADAMTS16 ASGR1 HS6ST1 MMP13 ISM1 AFP TPSG1 FLT3 DHODH CA4 MFAP4 SERPINA4 IFNG LAMP2 MEP1A IL20RB AMOT BAG3 KIF1C WWP2 CD33 RBP7 S100A4 CABP2 LCP1 CASP1 CEP152 KIT SNED1 DEFB116 FES NMT1 ANXA5 CPXM1 NTF3 ODAM FGA PGM2 C1QTNF1 BST1 PCSK9 CD7 UHRF2 FAM3B SATB1 PCDH12 KIRREL2 ERBB2 GADD45B PDIA2 SSB NGF BGN KAZALD1 POLR2F FURIN FAP CD3E LSM1 NCS1 CCL18 S100A14 SEMA7A MARCO LEPR ATP5F1D GFRAL PRSS27 CCL24 CDH2 CCL21 LAYN ASPSCR1 S100A16 VTA1 TLR4 CLPP GCNT1 WASF1 GIP MYBPC2 COX5B PKD2 C1QBP CD70 KCTD5 CDNF NRTN GFRA2 ASPN COPE IL4 TNN CCL23 ADM S100A3 COL5A1 CES1 NPY EFNA1 EVPL DKKL1 C5 SMOC1 NXPH1 CDHR1 ACADM ALPP CTF1 RRM2 PSMA1 CST3 PRL IL32 BCAN C1QTNF9 HIP1 NME3 TDO2 TNFRSF21 IL36R RASGRF1 NELL2 CTSS CTSV TMPRSS5 PDGFRA FCER2 GNPDA1 CHIT1 SUMF2 SH3GL3 LRRN1 GPNMB TEK PRTN3 KIF20B FCER1A IGSF9 POLR2A RBP2 NAGK CLEC4C NTRK2 DTX3 APBB1IP CAMLG BAG6 CSF3 APOH TAFA5 TNFRSF11A LTA4H ACSL1 PLAU SCRN1 EPB41L5 RAB6A RAP1A TERF1 FGFBP3 CLSPN GALNT10 VNN2 LRRC38 IL1RAP SLAMF6 MLN MUC13 LTA KLK14 AMY2B AFAP1 FGFBP1 GGACT SETMAR SPINK2 TNFRSF12A IDUA SAP18 CPAP GABARAP DTNB AK1 PTPN6 AHNAK2 CLEC3B RUVBL1 SAT1 NUDT15 SYAP1 NCAM1 IL16 SCGB3A1 NEFL GKN1 CX3CL1 EFNB2 STAB2 NINJ1 PIBF1 EP300 THSD1 SMPD1 CXCL17 SCARF2 SGSH MYL1 SPON2 COL15A1 CHRDL2 ADGRB3 AMBN C1R PRSS22 PPM1A CHRDL1 ANGPTL3 PRDX1 LEP B3GNT7 DCTN6 MYCBP2 MAVS NXPE4 SCN2A DYNC1H1 IGFBP2 F11 EDIL3 DLL4 NEB SF3B4 HGF CXCL16 RAB3GAP1 TGM2 TGFB1 SELPLG TAP1 IRAG2 CGREF1 CDH5 HIF1A ZNRF4 PTPRK SFTPA1 BAMBI PNLIPRP1 CCL26 PTX3 PAPPA EGFL7 SLC13A1 FGF16 GAL ASAH2 THBS2 TMPRSS11D TSLP ALDH2 FASLG CRX IL18 SRPX CEACAM8 PLA2G1B SULT1A1 TFPI2 CYP24A1 MXRA8 GDF15 CGA IFNW1 TNFSF12 DGKZ FGF21 EPS8L2 PRAME LECT2 OSTN ADRA2A CLEC4D NAAA LYVE1 OSM PLA2G7 CDH1 NID2 VMO1 TET2 PTTG1 LHPP LAMP1 PLG AGXT KLK4 RNASE10 CD86 KHDC3L CLEC12A GRP PSMD5 CRYGD PREB CEND1 GPA33

Column: 12933_2026_3273_MOESM2_ESM.xlsx-Supplementary_Table_S6-Unnamed_20
Genes (1250): TPRKB FOLR2 CALY ENTPD6 FUOM PCDH1 AKR1B10 ODAM EDIL3 IGSF8 CRIP2 SETMAR C7 GPIHBP1 FUT8 ATOX1 KLK15 EZR TIMP4 DENR KCNC4 STX6 PPP1R14D CELSR2 ABO CRACR2A IFNG VAT1 NFKB2 PIGR PHACTR2 OSMR LTBP3 C1QBP NAGPA PAPPA ICAM3 VIM CST6 DUSP3 CHM CASQ2 F2R CSPG4 MTDH HS6ST1 ADCYAP1R1 PTPRH F12 FUCA1 EDF1 PER3 PPP3R1 SLC39A14 NPTX2 SNAPIN MRPL24 CD3E ASPN TGFA OMD IL2RA DDI2 IL17C DLK1 HS3ST3B1 DHODH AMIGO1 TRIM21 BRD2 EVI5 GALNT2 PAM ADD1 SULT1A1 CCL8 RAB6A IL17RA FGF20 MET CEBPB SHISA5 FAM20A RELB BIN2 WFIKKN1 GZMB LGALS4 ASS1 CD46 GAD1 PADI4 C1S AHNAK WFDC12 DNAJB8 AHSA1 CFHR4 AARSD1 MANEAL CCN1 HMGCS1 SMTN STX3 CCL26 LHPP CD4 FGFBP2 MFAP5 C8B GCC1 KIF1C IGF2BP3 CABP2 ENOPH1 CASP2 CD7 GP1BB IFNGR2 CSRP3 EFEMP1 ATXN10 GPRC5C ERCC1 VPS53 PHLDB1 RIPK4 SPTBN2 NPHS2 NFIC TSLP SFRP4 KIRREL1 NOMO1 ITGA11 CEP85 DNAJA1 MYCBP2 STX5 TIMP1 SSB REEP4 RIDA CCL22 BMP6 CNDP1 CRLF1 SERPINA7 APOA1 CA6 TRIM25 PZP SKAP1 CD163 IL22RA1 IFNLR1 LDLRAP1 ARHGAP25 POSTN SPAG1 CEACAM20 REG3G STAB2 SPINK1 TCOF1 CR1 LILRB2 IGBP1 NPPC PNLIP RANGAP1 TFRC TNFRSF6B INPP1 CFP WDR46 SCGB3A2 CLEC10A CDH17 SERPINA9 CD248 HJV CD99 CYP24A1 UXS1 IL2RB RBP5 MEP1A RABEPK SLITRK2 PEPD SCG2 CA14 WFDC1 AMPD3 IGSF3 CSPG5 AMOT S100A14 NLGN2 FETUB PGF FH HGFAC STC2 SFTPD PLA2G7 THBS4 CRYBB2 MTHFD2 DDA1 ICOSLG PBK CEACAM5 CASP4 GET3 LACRT PDXDC1 CRX EDEM2 LTO1 KLK3 CKB CHRDL2 TGFBR3 PSMG4 FABP3 CD200R1 ANG SIGLEC1 RNASET2 GP6 FUT1 DSG2 TNFSF13B PSMG3 VSIR MDGA1 S100P GAS6 POLR2F YES1 AIFM1 PRKAG3 IL36G ITGB5 PAIP2B PPL HSD17B14 FBP1 DHRS4L2 LEFTY2 MAPK9 PTEN CXCL11 PROS1 DYNC1H1 LRCH4 PCDH7 IL17RB AOC3 ADGRB3 BHLHE40 SKIC2 BPIFB2 CRH C1orf116 VCPKMT IGLON5 MANSC1 UROS FRZB CCL19 MMP3 RAB3GAP1 CD101 AMBN HSPB1 SEL1L EFNB2 DNAJB1 ARAF KCNH2 GPR101 CD207 EPN1 SCGN TMED4 LAMTOR5 CCL27 PRL RILPL2 MPO ANGPTL2 PPY CA8 AGT RAB37 RARRES2 FARSA KITLG NXPH3 NGF GHRL EXTL1 BTLA BLOC1S3 MN1 TIGAR CTSC C2 RGS8 INSL5 PTH1R TNC MSLN LRIG3 ADAMTSL4 MYOC MEP1B CAT ICAM4 GBP6 CA1 HYOU1 PAFAH2 SERPINB8 PPP2R5A OFD1 BCAM TSHB DRG2 HSP90B1 ADGRG2 IL10RA CCDC80 TNFRSF13C CRISP2 GPR15LG MCEMP1 SUSD2 MFAP3 KIR3DL1 SNAP29 LRPAP1 PADI2 POMC SIRPA PON1 VTCN1 NOTCH2 NFATC3 CHGA IL5 CXCL10 NUDC TNFRSF13B IL10RB APOA2 PSMA1 APOH PTPN1 PROCR IL20 CTSD ALDH3A1 SEMA4D IL1R1 PRSS22 UFD1 IFI30 SMOC1 DNM1 COQ7 KIT CRNN CNTN1 CCDC134 TSPYL1 TNPO1 CCL13 CPXM1 IRAK4 FMNL1 CLEC4C ARID4B CNTN2 DDAH1 RNASE1 LSM8 SLC28A1 CD209 CBS FGFBP3 SOWAHA PDGFC SELPLG IKBKG FKBP4 CD14 SEMA7A TK1 DDR1 ELN KIR2DS4 FCRL3 CPE TACC3 NCR1 VSTM1 PAXX IL19 ADAM8 IDO1 PCDH9 CAMKK1 RNF5 ADAM23 PRSS27 GH2 IGF2R APOBR POF1B FST HBEGF GNAS LETM1 TMPRSS15 TNR PNLIPRP1 BGLAP ALDH2 PHOSPHO1 HADH TBC1D5 MEGF9 LILRA5 SCRN1 SUGP1 ESAM PPM1B EIF2S2 FLT4 AGBL2 ITGB1 BID GSN ERN1 PMCH GFRA2 GRP IL9 LGALS1 PDCD6 PHLDB2 SIGLEC6 GPA33 CALB2 ASGR1 NOTCH1 PRDX6 VSIG10 CALCOCO2 IL36R KLK4 DIPK2B RNASE3 SORT1 VTA1 TBC1D23 XPNPEP2 FGF5 CSNK2A1 AXL TBC1D17 FDX1 SNCG IL3RA DPP7 TREM2 FNDC1 PGLYRP2 TNFRSF8 FBLN2 BOLA1 FCGR2B PDCL2 IGFBP4 CCL4 ENPP5 MMP13 DEFB118 PDP1 HSDL2 WNT9A PRTG KLK7 S100A13 ACY3 ENPP6 CYB5A PDGFRB GSAP PLG DSG3 PAK4 ITM2A CDNF HIP1 PSMD5 TOP2B LRRC37A2 MTSS1 CD69 SUGT1 PECR MRPL28 SERPINC1 SLC4A1 PAMR1 IL20RA TYRP1 KIAA2013 UMOD PRKCQ ASRGL1 AFP XRCC4 SEMA4C SCRG1 PLIN1 SIRPB1 RNF168 TYMP LAT2 APOD RTKN2 ACE2 SPRR3 PSAP MRPL52 MYL1 LGALS3 CD38 ENPP2 MRPS16 GFAP DDX39A CDH6 ZP3 FKBP1B CD300C VASN NPDC1 IL4R TSPAN8 FDX2 MORC3 PLTP BTD CHL1 CLEC4M FGFBP1 LIPF CLMP ADAMTSL2 NEDD9 RGMA CD8A CST7 SSC4D CFHR2 LRP11 KIAA0319 TPK1 NDUFB7 CA4 SEZ6L ANGPTL3 FZD10 SIGLEC5 C2CD2L IL11 FLT3LG ID4 TPT1 SPON1 SH3BGRL2 ASAH1 GIMAP8 FSTL3 SLMAP CPB2 CD70 LONP1 VSTM2B GART MST1 VPS37A SAXO6 MLLT1 TGFBR1 LAMA4 NCS1 CALCB ARHGEF1 SAG CWC15 CLUL1 BCAT2 NUDT16 CTSV CDKN2D ATRN SPP1 CARHSP1 NDUFA5 SERPINB9 PBXIP1 LSP1 PAGR1 APOC1 CCN4 TNFRSF12A HAGH CLIC5 EPB41L5 AHCY INSL4 PODXL EREG CD276 DUSP29 EDAR CLASP1 SOD3 PTPN6 ASGR2 PPBP KLRD1 AP3S2 CTSO WIF1 SNX5 SHMT1 NCK2 SPON2 THSD1 RECK SPOCK1 PRKAR1A F13B HGS KLK13 CDH3 LCN2 MAN1A2 CLGN NUDT10 LGALS9 KHDC3L KAZALD1 ABCA2 MMP7 IL17F SMPD1 SCARB2 IL10 MORF4L2 GBP4 CD5L TEF NCR3LG1 MEGF10 RPGR SAT1 CD164 PTPRC ISM1 MME CDSN CSF2RB PDIA5 GAPDH CD300LF GAS2 SERPING1 FGF2 CTNNA1 TFF3 CXCL5 HAVCR1 KDR CD99L2 IMMT NGFR PRR4 LILRB4 ITGA2 VWF CLEC11A EFNA4 DUOX2 SH3BP1 F7 CYB5R2 TNFSF12 ZBP1 DNAJC21 FLT3 MARCO VAMP8 ATP6V1F HSD11B1 AGR2 CELA3A MYH9 PLAU CD40LG AGRP STC1 SERPINI1 GGA1 LXN CCL2 GLB1 FGF19 NINJ1 IL6R CLEC1A CYTL1 TRAF2 SMPDL3B MYL4 ATP1B2 IL18 SERPINA5 CEACAM3 ALDH5A1 IL33 ESPL1 PDLIM7 RNF4 SLAMF6 DCXR TNN IGFL4 CLSTN2 GABARAPL1 IMPA1 PRDX1 GTF2IRD1 CHP1 MECR SNCA ATP6AP2 NECTIN1 EPHX2 EDN1 GSTP1 TIPE2 FGFR4 TLR3 PCDH17 LAMP2 CD1C PTPRF ENDOU COL9A2 GH1 MFGE8 EVPL TOP1MT GRK5 CADPS PTP4A3 ACP5 LUZP2 UBXN1 CD93 MSTN SNAP25 SOX9 DEFB116 TNFRSF10A FGF6 CD274 HSPG2 ADGRD1 ACP1 ATP1B4 C1GALT1C1 FCRL5 LIF SFTPA2 VWA1 KIR2DL2 APOE CEBPA IGFBP2 SESTD1 KLKB1 FAM13A CEP20 SFRP1 FCRLB ITGAV CD2 IL13RA2 CST1 CD302 FAM3B WASL TTN GPNMB SCARB1 IL18R1 INHBC EPGN FGF9 ROR1 SDC4 FXN NRN1 SLIT2 BABAM1 SERPINA12 INHBB CCL16 PACS2 ATP5PO KLK8 SCAMP3 CES2 SPESP1 SUSD4 ART5 SLURP1 IGHMBP2 CTRC GNGT1 RBP7 MYO6 TMED1 ERP44 CLEC4A LYSMD3 PSAPL1 SPINT3 BPIFB1 UNC5D VMO1 JPT2 LCAT TMPRSS5 KIAA1549L C1QTNF9 LILRB1 CD34 HSPA2 BCL7B ANGPTL7 IFNW1 PINLYP CBLN1 NACC1 DLL4 TACSTD2 KRT5 RHOC CCL20 LTBR HS6ST2 GM2A SORCS2 GGT5 DKKL1 PXN CFHR5 CGN DPEP2 ADAMTS8 MPI EDA2R REXO2 CLEC4G DKK4 EGFL7 GSR SMAD1 MAP1LC3A SUSD5 GFRAL BRME1 SCP2 GP1BA SSH3 AMBP KYNU LAMB1 MASP1 CD244 GNPDA1 PILRB MORF4L1 APOF SUOX B4GAT1 CD200 CORO1A CRYZL1 DNAJA4 USP47 FLRT2 LAG3 MATN2 SCRIB SLAMF1 FGA CILP C1QTNF1 MTIF3 HSBP1 PLXDC2 ADGRG1 TANK BEX3 C1orf56 L1CAM PPP1R12B IL18BP S100A12 PSMC3 CRTAC1 TNFSF8 PTGR1 CD28 PDZK1 ATP5F1D SERPINA3 ARF6 CD160 S100A4 HSD17B3 SOST IL4 EPHA2 C3 HMOX2 RAP1A GP2 DOC2B GCLM CLSTN1 LRRN1 AAMDC ARG2 BLVRB LRG1 ATF2 IGFBPL1 APEX1 SIGLEC10 LPA SYNGAP1 CAPN3 MED21 MFAP4 TDP1 IL32 SMPD3 GIMAP7 INPP5D BST2 METAP1 ADH4 FABP2 AP1G2 C5 NUMB HYAL1 PSIP1 CPM AGXT ALDH1A1 LAYN CTSF PPIB C1QL2 TXNDC15 FOLR3 NUDT2 LIFR TF NPR1 PI16 IGFBP3 EIF2AK3 ADAM15 LGMN LECT2 CD86 ANXA5 ARHGEF12 PHYKPL CRIM1 IL1B IGDCC3 ARFIP1 CHIT1 BSG P4HB IL13 NOTCH3 CSF1 HEBP1 APOM CXCL13 SRPX EIF1AX NRP1 AMN MAD1L1 RNASE4 APOA4 PTN ALCAM CD22 GGT1 OMP PON3 PPM1F EPO DDHD2 CEP164 COPB2 MAP2K1 RICTOR CBX2 CDC25A OTUD7B MXRA8 MMP10 FGL1 UPK3BL1 ITIH3 RASA1 SEPTIN3 DCTN1 PCARE TP53 FGF23 CD84 PARD3 REG3A PTPRS CRTAM CA9 GADD45B SSNA1 NID2 SPARC TNFSF13 AGRN DBN1 C9 ANKRA2 MYO9B CCAR2 CLEC5A CPXM2 SBSN TNFAIP2 NHERF2 MYOM1 GKN1 NFYA CES3 CLSPN CEP112 PCSK9 HDDC2 H2AP GRN ENTPD5 XG CCL7 MZT1 LYPD1 CES1 PSME1 CTSB ANXA2 CHMP6 TAX1BP1 VCAN TFPI SCLY CDHR2 PDZD2 CHMP1A ANXA4 BTN3A2 PTPRB ST3GAL1 CCER2 TRDMT1 ANGPTL4 KIRREL2 CIMIP4 PDCD1 DMD FCGR2A SAA4 SCG3 ILKAP COLEC12 TAB2 HNRNPK LYPD3 CD72 UBE2L6 UNC79 FRMD4B FKBPL CLPS TLR1 ACOX1 RBP2 TREML2 HIF1A VSIG2 CNTNAP2 DSG4 PVR PRKRA ITGAM RBP1 CXCL17 IFIT1 ENG CXCL3 ACAN LY6D S100A16 MRPL58 CHCHD6 IDS SERPINA4 PSPN SIGLEC8 ACTA2 GAL CDH2 TNFRSF11A BLNK GPC5 MTPN C4BPB PLIN3 SIL1 LPL LTA ACRV1 LDLR MIA PSRC1 RETN SLAMF8 CDC123 SIRT2 CCL21 PLA2G10 BLMH LATS1 ZBTB16 RRM2B AGER PLAT CD2AP CD300E DNAJB2 F2 METAP1D B4GALT1 OGA ANXA10 AHSG FCRL6 DNPEP MUC16 BRSK2 AHSP RASSF2 HEPH IL12RB1 LTB LAMP1 IGFBP1 MGLL PM20D1 AREG CD48 CX3CL1 GLI2 ITGA6 CRELD1 HMGCL PGA4 NGRN RARRES1 KLF4 ROBO4 STXBP1 ADA CD300LG FUS CLSTN3 ADAMTS16 COL28A1 SCT BOC ITIH1 CXCL8 TOP1 CEND1 RLN1 CCL23 F9 LRIG1 CD74 HPGDS LRFN2 PRELP MMP12 PTH ELOB TLR2 DSCAM GCG KIR3DL2 REST GALNT3 UHRF2 PIBF1 CAPG ZNF75D BMAL1 NRP2 SF3B4

Column: 12933_2026_3273_MOESM2_ESM.xlsx-Supplementary_Table_S6-Unnamed_24
Genes (1300): IL4R SMAD1 NFYA DCC MANSC1 COMT MRPS16 DDX53 SEZ6 CTSV PRAP1 CNTN1 CTHRC1 SCRIB GSTM4 LTBR RLN1 FOLR3 SMPDL3B CHRDL2 CEP290 USP47 PRSS2 CCL27 NAA10 STX1B SIGLEC5 DMP1 RRP15 PLA2G7 ADAM8 TNFRSF19 CD33 TNN DUOX2 DNAJA2 PPIF CRH SIRPB1 ANXA4 EGFLAM GCHFR PSAPL1 RNASE4 SUGT1 KYAT1 CAPS SBSN MRPL52 ASPN APOA1 DNAJA4 OMG UPK3BL1 CLEC4G C1RL CPA4 CDH17 VPS53 KIAA2013 LRPAP1 HCLS1 CD207 FGF20 PRR4 DDR1 EXTL1 KIR2DL3 HDAC8 CST1 ANKRA2 SSH3 ECM1 TRIM26 IGF1R PRKAR1A SIAE NAMPT CRTAC1 VAMP5 PDE1C ITGAX TDRKH CCL23 IL3RA BTLA ACP5 IL18RAP KLRC1 HTR1A PMVK PDP1 GLO1 TMEM132A IL22 FIS1 GGH SCGB1A1 PALLD INHBB DDAH1 LRRC25 TACSTD2 SELE CXCL16 SFRP4 APOA2 CEACAM16 HPGDS ANXA5 VCAN PDCD1LG2 TFRC SF3B4 BPIFA2 LAMB1 IL17RB ENDOU ELOB PAFAH2 TMED10 LEP KAZALD1 CDON TCTN3 EDA2R TNXB FUT1 TRIM21 PENK PON2 CRIM1 EGFR SLIT2 CHIT1 IMMT CD1C CFHR4 DPP10 BHLHE40 CHGB GFRAL APOF HSPG2 GPR158 GOLM2 PMCH S100A3 CD36 ITGA11 CACNB3 LYPD3 FGL1 TNFRSF17 CCN2 GAD2 RASGRF1 NOMO1 TXN PRDX3 MCEE DRAXIN LMOD2 IGSF3 EZR MTSS1 HSP90B1 CPLX2 SSC5D UNC79 CLEC6A EDN1 CAMKK1 REPS1 FGFBP2 KLK14 SERPINA9 GRN VMO1 MYO9B EDNRB CCDC80 MFGE8 CCL28 GIMAP8 IL36G C6orf58 BTN2A1 LIF TIMM10 TP53INP1 CNTF SLITRK1 ADAMTSL2 STX5 CA4 MBL2 GBP4 GPRC5C ADAMTS8 VCPKMT F11 PDCD6 ADGRG2 HBEGF ILKAP OSMR NMRK2 COLEC12 NFASC NUDT2 CDHR1 PGD EDIL3 RET LSP1 AXL AMIGO2 ICAM2 DOCK9 LAT2 SCN3B AOC1 PRRT3 SLMAP ADH4 SERPINC1 FAS GABRA4 FAP CXCL9 SPINK4 KLKB1 GFAP TNFSF12 CEACAM5 FABP9 LPL C9 S100A13 NELL2 CEACAM3 NCAN GTF2IRD1 TSPAN15 ADM VEGFB MILR1 ALDH3A1 COL9A1 RAB37 CKB ITGB6 BST1 KRT14 CCER2 LAMP2 TTR RSPO1 OPLAH SETMAR SDK2 FYB1 NAGPA AHSP LY75 INSR CXADR CD74 ADCYAP1R1 BRK1 OPHN1 IL1RAP RELT IL16 GASK1A VWF SRPX RTN4R PTGDS PPM1A KRT19 CXCL10 C3 POLR2A MMP13 THBS2 TIE1 SEZ6L2 BPIFB1 F7 TNFRSF13C LACRT FDX2 RARRES1 ENTPD5 PZP SOD3 SPINK2 MET NTRK2 RNF43 ADGRD1 AMBP SLK PGLYRP2 TARM1 LILRA6 PON3 CD160 THBD DPT STAU1 PTPN9 MCEMP1 GAS2 CDHR2 DEFB118 EDDM3B CASP1 WFDC12 ARTN ACE KITLG CR2 CPXM1 ERBB2 TLR1 CD84 SCN3A RTBDN CCN4 MMP3 NPY CRIP2 DPP4 NCR3LG1 FAM171A2 TEF PAEP CNTN5 SPINT1 SCRG1 S100G RGS8 SMAD5 PRTFDC1 CD2 TFPI COL15A1 FGF21 FCER1A SPINK6 CASP4 NCAM1 CEACAM8 TST GPHA2 PRDX6 SORD CX3CL1 SEMA3G IL17F WARS1 ISM1 IL13 RICTOR VNN1 DPEP2 LRP1 DNER CALCB CDA CANT1 ABCA2 CD93 ODAM TIMP1 PON1 CTSD ITGAM SCN4B IL20RB ALDH5A1 PVALB COQ7 TJP3 CEACAM6 MAEA CRNN TMPRSS11D BCAT2 ADA2 ARMCX2 MAX CPE STAM NECTIN1 BLVRB ITIH4 CRYBB2 PNLIP DSG4 BAG6 TNFRSF11B THSD1 ANPEP PALM C1QBP ANK2 ARHGAP30 SPON2 GALNT3 TGM2 FCRL6 RETN NEO1 PGA4 APBB1IP SPINK1 RRM2B LTA ENPP5 RFC4 SIRT5 GSTT2B CCL16 FURIN CCL17 MFAP4 IL32 C1QTNF1 ALPI SHBG MATN2 NBN PSME2 CNTN2 AMN LIFR VSNL1 FCAMR TNC LMNB2 SMOC1 CD46 MRC1 BGLAP SEZ6L MRI1 RNASE1 CA6 MLN SSC4D BMP6 AGR3 SCGB3A2 ARNT GNAS BSG VWC2L MUCL3 NCK2 CD3E SIGLEC10 NDST1 CLMP FSTL3 CNTNAP4 MYL3 WDR46 IFNGR2 SLAMF7 F13B GH1 NGF NXPH1 CLEC4A ADAMTS15 VSIG4 C1QL2 GSN CA14 LGALS3BP SNCG CASP9 ABRAXAS2 CXCL11 CNTN3 COMP ANGPT1 MANEAL LMNB1 MIA CD86 GAL ZNF75D ADGRG1 POF1B PCARE SORCS2 ARG1 PMS1 LY6D FABP4 ROBO1 TSHB VIT IL6 SH3BGRL2 TRAF3 DAND5 L1CAM LAIR1 PGM2 RNASE10 GALNT10 CD63 FOLR1 TBL1X OBP2B ORM1 CTSZ MASP1 CACNA1C INPP5D FLT1 OLR1 PPP3R1 CTBS RAB6B NCAM2 NINJ1 SCLY FASLG TMEM106A CIMIP4 CBLIF PHOSPHO1 ARID4B CTSF RNASET2 ELAVL4 SORBS1 PAM LYSMD3 GBP1 SPESP1 TNFRSF4 PLTP IL2RG IFIT3 RNF31 MCAM CSTB CDH22 SNCA MORN4 FDX1 LCAT CD109 APRT TMPRSS15 THOP1 GLRX SERPINA1 MATN3 PHLDB2 DKKL1 GPR37 VPS37A SERPINA4 PIK3IP1 SUMF2 CEP85 MELTF VNN2 BRDT IDO1 C1QA ANGPTL1 POMC FRZB ITGAL CXCL17 NRCAM CD300A TAGLN3 FXYD5 CREG1 NPTXR DUT KIF22 ASGR1 ERC2 OFD1 TSPYL1 CTRB1 NRP1 CD80 ROBO2 BAMBI SCN2B SERPIND1 RELB SCGB3A1 SLC28A1 RAB3GAP1 CCL13 VPS28 ACRBP LILRA4 SOST EGFL7 PER3 TIA1 PRDX5 SLC39A14 C5 KCNIP4 FCN2 CCL15 ITGAV NME3 ACAN ICAM5 FLT4 GCG GIGYF2 DIPK2B CHI3L1 RWDD1 PPT1 SAXO6 OPTC GSTA1 CD22 SORT1 GFRA3 MFAP3 HMCN2 MAN2B2 INSL4 BCAM ERCC1 APOBR MDK MTUS1 DCLRE1C LAMA4 RGCC FCGR3B SLITRK6 MTDH AP3S2 GHRHR SLC44A4 TYRP1 CTRC IL22RA1 HDAC9 AHNAK2 CST5 SESTD1 PSPN GKN1 KLK10 RHOC DLL1 LPA IVD SMPD1 SHH ASAH2 CLSPN NEFL LUZP2 NECTIN4 CPVL GNLY PCBP2 GAGE2A LTBP2 VSTM1 PLA2G1B IL24 CLEC4M SYT1 IL7R KDR PPY HSPB6 ART3 KIRREL2 TNFSF10 CELA3A SERPINA12 CALB1 VWC2 ENG ITGB2 YOD1 SKAP1 IGDCC3 NUCB2 SEPTIN7 WFDC2 SIT1 INHBC DNAJB8 AAMDC RAP1A NPPC IGFBP1 LRRC38 IL6R S100A16 MCTS1 MANSC4 SRP14 NEB FCRLB LBP F2 TGFA CA11 PTH RNF168 SIL1 GDNF IL2 PCNA MAPK9 SPINK5 TANK NHERF2 FOXO1 KYNU AMPD3 HNMT NARS1 STX16 NTRK3 CLUL1 HSBP1 MEP1B CALB2 ENTPD2 CXCL12 CCAR2 HSPA1A AMIGO1 CLEC3B FABP6 PCDH17 AGER COX6B1 CA1 LILRA3 LRIG3 NRTN ITIH3 NAAA NPTN FGF19 GSTP1 COL3A1 ARF6 CEBPB SEPTIN3 TREM2 C1QTNF9 CLEC14A HS3ST3B1 APOM IL1R1 S100A11 WWP2 ACSL1 LAMP1 MYOC PSRC1 CINP COCH KLK8 ATP6V1F LGMN HGF IGSF8 CLEC1A MSMB BID CSF3R REG4 IFIT1 PITHD1 RBP7 RPL14 MST1 CD248 PLCB1 CCL7 CFC1 POSTN CALCA TGFBI STX7 CTRL IDI2 APOL1 KIR3DL1 RIPK4 REXO2 IMPA1 CD164L2 ADA TPK1 SUSD4 HMOX1 FST CIT GAPDH PRR5 UBQLN3 SH3BP1 TCN2 CEP20 CES2 CD5 REG3G NUDC TIMP3 CSPG4 LZTFL1 NT5E ACE2 ADGRB3 COL28A1 NUBP1 PROCR LELP1 CCL24 CTSC THRAP3 APOH MMP7 PFDN6 SMC3 ENO3 DSG3 SPOCK1 MNDA PAPPA CD59 GRIN2B TNFSF13B CHAD IL36R GRIK2 MYCBP2 FGFBP1 TPSD1 MMP15 AMOT EBAG9 DKK4 THY1 CCN3 ITPA ZHX2 STC1 IFI30 FLT3LG KIF1C GAMT CKAP4 LRRN1 GBP2 PAMR1 FABP3 CD69 TMPRSS5 ARG2 ANGPTL7 LATS1 ZP4 LILRB4 KLRD1 CORO1A CCL20 SULT2A1 CCL5 HDGF PRSS27 SELL TGFBR2 PDCD1 SPTBN2 BMP10 PLA2G10 MSTN CYB5R2 LRP11 NCLN EFEMP1 SSB HS6ST2 PCDH7 PIK3AP1 RASA1 TOP2B MYL1 IRAG2 MED21 ACTA2 FKBP7 FSTL1 CES3 AMY2A KIAA1549L PRELP GSTA3 NTF3 ITGA2 OSBPL2 TP73 CTSB VIM PBK SLC12A2 ITIH1 SFTPA1 HDDC2 ADAMTSL5 MRPL28 CASQ2 IL34 BAG3 MDGA1 HRAS IL20RA CPPED1 KRT8 ARHGEF10 LMOD1 DOC2B IL33 SERPINA11 IGLON5 IDUA GH2 SLC4A1 APOD MOG LAIR2 MPI SERPINB5 CTSO TNFRSF1B NSFL1C DTX3 F9 CLEC4C ICAM4 FOS AKR1C4 WASF3 FH CFB COL9A2 ST6GAL1 FAM3B LGALS4 MLLT1 YAP1 ENPP6 HEBP1 AREG F3 UHRF2 GDF2 ARAF PYDC1 CST6 HSPA2 ERBB3 MFAP3L IGFBPL1 TNR CSNK1D DCN CD302 CSNK2A1 CLU KLK15 MAG IGFL4 CSF2RA HRG RAB6A TYRO3 CD14 PLA2G2A TFF3 CA5A MMP1 LRRC37A2 CRTAM KLK4 BEX3 OSTN LSM8 CDH2 APOB IL1R2 MPO CTSS CGN CCL2 CD200 HSD17B3 BLMH ARL2BP RNASE6 MB MZB1 PAGR1 CDH15 SEMA4C PDGFRA CD8A CRISP2 CHMP1A PRL COL2A1 NOTCH2 FETUB LDLRAP1 MEGF9 CD300LG SART1 DKK3 KIF20B ERP44 PM20D1 AMFR SFRP1 SCG2 WIF1 ST3GAL1 SCARB2 NMNAT1 CCL19 ADAMTS13 PRDX2 NT5C1A PRKCQ HGFAC PLXDC1 MRPL58 SDC1 PROC ING1 CDSN GET3 NENF ELN HBZ NFKB2 FABP5 MYOM3 REG1A FCAR ITGB7 RNASE3 TPR ADAM15 VASH1 CLC FMNL1 H2AP CHCHD6 HJV NRXN3 SLC13A1 PTGR1 TEK COPE CLSTN1 KRT18 SELP TIMD4 LAP3 LDLR PDRG1 COL18A1 ALCAM BECN1 CD34 KLRK1 TPRKB IMPG1 CTNNA1 MXRA8 JAM2 ERN1 CDCP1 ROBO4 DCXR COL4A1 SAA4 MSR1 WFIKKN2 BSND TAFA5 MEGF10 ICOSLG WFIKKN1 DLL4 CYTL1 APOC1 LETM1 CD4 CFP PTPRS CLEC5A INPP5J INPPL1 ACADSB TIMP2 SMAD2 CD244 TNFAIP8 PRDX1 BLOC1S2 KCNC4 TCP11 FGFR2 CLEC10A WAS ATRN GRP SDCCAG8 SUOX GGT5 AFP VSTM2B MEPE IFNGR1 TRAF2 FRMD7 NELL1 HIF1A CSF3 NOS2 STXBP1 DPY30 CYB5A PLAT PTH1R IL1RN ENTR1 CD28 MMP12 CCN5 SH2D1A STC2 IFNW1 CDC25A DNM1 CCS HADH ATP6V1G2 KLK6 ARL13B LRP2BP ANGPTL4 BRME1 WNT9A ISLR2 AARSD1 DSCAM SNAP29 CD300LF SKIC2 NXPE4 TMEM25 ADIPOQ GIMAP7 FCER2 IL17C RBM19 GC FGF5 GZMB SIGLEC1 APEX1 SERPINA3 MERTK EFNA1 VEGFC PLIN1 BLNK KHDC3L C1orf116 TAX1BP1 ADAMTS16 EPO MMP10 GAD1 ADAM12 BCL2L11 TNFRSF9 XCL1 EPHA4 KHK CLEC7A S100P ASAH1 COL24A1 LGALS3 NMI PDGFRB SLAMF6 TXNDC15 CCL22 ENOPH1 LCN2 GRK5 CFD VSTM2L NOP56 LILRB5 PXN LRG1 SIGLEC7 ENOX2 MYBPC2 FBP1 IL31RA PDLIM7 PODXL CPB1 NECAP2 CD209 UNC5D MPRIP PAG1 PTPRN2 PODXL2 ACHE EPS8L2 AKR7L LCN15 PLA2G15 IL18 B2M GP2 PRSS8 ITGB5 PIGR NLGN1 NPTX1 THBS4 CREB3 IFNG NEK7 CBLN4 FOLR2 IL18R1 RCOR1 PRKD2 SFTPD ASRGL1 CD101 B4GAT1 GPIHBP1 RBM25 JAM3 CXCL13 STK24 VWA1 COL5A1 WFDC1 VTCN1 GFOD2 LAMP3 POLR2F PRC1 C1orf56 EVI2B PTPRZ1 SCARF2 PCSK7 GPNMB PTPRB UMOD KLK11 LY9 SLITRK2

Column: 12933_2026_3273_MOESM2_ESM.xlsx-Supplementary_Table_S6-Unnamed_28
Genes (606): C2CD2L HMCN2 TNFSF13B S100A13 SLC4A1 PROS1 CNPY2 CXCL16 RAPGEF2 KLK15 DPEP1 C1QA FGF3 PON3 GCNT1 GCG AKR1B1 TXNRD1 RAB6A CD59 NCLN PYY EPCAM TMPRSS11D ORM1 TANK CCN3 GGT1 CHRDL2 CX3CL1 PTGDS CTSH ALDH3A1 TLR3 PCDH17 SIRT5 HBZ RIPK4 EXTL1 BPIFB2 DPT PRAME DMP1 ACTA2 FGF19 SNCA VSTM1 TIMP4 CASP10 CDNF CHGB KIF1C CDH2 LTBP2 SERPINA7 DKKL1 EFNA1 PROK1 AGRP CFP LGALS4 LUZP2 ERBB2 CELA2A GFRAL DRC8 SHPK SFTPD IL11 KLK14 SLIT2 ANGPTL1 PLAU WFIKKN2 PSPN CD3D TG EGFL7 PTPRN2 DCN CLTA TIE1 MTHFSD CPB2 CD4 SAXO6 CCER2 GGT5 SEMA3G EPHA4 CLEC1A NEXN ENTPD5 IL18RAP ARHGAP30 ALMS1 CPM GALNT5 EDAR AMIGO2 PRSS8 GZMA CXCL10 TINAGL1 APOA4 FABP9 TNFRSF11B C6orf58 MCAM SIGLEC1 MMP7 NRP1 ODAM TFF3 ITGAM AHNAK KRT5 LECT2 MICALL2 LAMP2 SCRG1 CNTN3 ARHGAP5 CBX2 KITLG ERC2 FGFR4 CD40 PTPRF CPOX INSL3 CA14 ISM1 KLB IL36G PRL SLAMF6 CLEC11A ADAM9 PRELP FAM20A FABP1 LPL SLC44A4 AGR2 LPO CST6 TPPP3 C1R STAB2 CA4 PRRT3 CTSD PDGFRB PRG2 RTN4R IL10RA HS3ST3B1 CASP4 GPA33 CCL5 SH3BGRL2 ADCYAP1R1 GUK1 AGXT PALM2AKAP2 PDCD6 FETUB SSB HRG CBLN4 RETN IL31RA TOP1 SIT1 SMOC1 IL34 NELL1 NOTCH2 COL4A1 SNED1 KEL GART UNG WIF1 SUSD2 DNPEP IL10RB TNFSF14 RBKS GP2 SUSD5 REG4 PGLYRP2 LGALS3 DHRS4L2 PDIA2 APOB AZU1 IL15 TFRC ICAM2 CNTN2 CALCA ADM CDHR1 FOSB NOTCH1 AGRN C1QTNF1 FASLG EFNB2 IL17RB TMPRSS11B SCGN MARCO SERPINI1 NTRK2 WARS1 FGF20 DEFB116 CCL14 NDRG1 BLOC1S2 CEACAM1 ERP44 FLT3LG TNXB NXPH1 LMNB2 ALPI CTSE SLC12A2 TNFRSF19 ROR1 BAIAP2 CASQ2 NPY GKN1 IL12RB2 CSF2RA SCGB1A1 KHK CD200 AXL ESR1 ADAMTSL2 CSH1 FCGR2B LIFR LY96 MOG EFEMP1 NADK HIP1 HMOX1 MGLL ART3 PPL ADGRG1 FMR1 IL20RB PRSS53 BNIP2 REN TSPAN1 PSMD1 AMBP ECM1 TRAF3 LAMB1 EDEM2 PLA2G1B TRPV3 L1CAM FNDC1 LAMP1 HGFAC SETMAR SCARB1 NCAN ENPP2 MRPL46 IFNW1 FGF23 SDC1 DDC TGOLN2 NHERF2 CAMKK1 NECTIN2 IGFBP2 LILRB5 CAPS PDGFC FGFBP1 IGFBPL1 SFRP1 ITGB2 CTSS ING1 TCN2 LRP2 ACAN RGS8 GPHA2 HDGF RNASE6 CA6 HSD17B14 UMOD ASGR1 OMG MYBPC2 KLK4 TCL1A ADAMTS15 SPINK2 CD160 SEMA6C SNCG F11 GAS6 CKAP4 ADAM23 SIGLEC9 NAGPA ESM1 DCXR ATXN2 TPRKB SFRP4 SMOC2 DSG4 LSP1 CRHBP IGF2R TNNI3 GSN POMC IGSF3 AFP DPEP2 CALB2 ITPRIP TPMT GADD45B ILKAP AKR1C4 SPINK6 VASN CES2 EPHA10 DLL1 ARG1 S100A12 CD6 CD276 LSM1 CLSTN3 MYH4 MELTF IL18R1 CD248 TPT1 RFC4 CSF2 GDF15 NCK2 SAT1 RPL14 COMT TYRO3 CD300LF CTSB IL16 IL1R1 KLRF1 SCARF2 PTPRB SERPING1 SEL1L HK2 BMAL1 ERI1 CFHR2 SCG2 EIF1AX MRPL52 LTA4H IL4R FCRL6 MRPL28 IGDCC3 VGF CXCL14 SRPX SEZ6L TNFSF10 CIT WDR46 CLEC4G CDH5 APOH ADGRB3 DAPP1 PODXL2 TXNDC15 CFB IL36R STX6 IMMT CXCL13 IGF2BP3 VWC2 ANXA2 TSHB PAPPA IL20RA MFGE8 RBP5 ISM2 DENND2B GH2 CD14 CD8A MET KCNC4 PTH1R FGFR2 NTRK3 CCL15 VWF IGFBP7 ADGRG2 IL5RA TNR ADIPOQ DDX25 RECK EPB41L5 CD55 FCN2 CCL3 BST1 NBL1 APOC1 TSLP COL1A1 LGALS1 PLXNB2 CCL27 TOP2B SERPINA4 VEGFB BCAM IGFBP1 TPSG1 INSL5 CLSTN1 THY1 DDX4 PLIN1 TGFA MB CEP290 CPB1 SUMF2 DPP6 AGER MAPK9 EPGN SCG3 TCP11 RASGRF1 GAL SH3GLB2 CLMP BSND MUC2 EDA2R STX3 CRIP2 CTHRC1 LTA KCNIP4 FGA ACE2 SELL CDON DTX3 CBLN1 PRND GOT1 C1QTNF6 RGMB IL1A LPCAT2 CTSO CLEC4A KLK11 ZP3 OSTN MAP2 ENTPD2 SERPINB5 KIT SHD CD48 VMO1 PREB GABRA4 IL13 ACE CHIT1 PADI2 ACRBP SMAD5 CHEK2 FGF5 HDAC9 PM20D1 LACRT PCSK9 CA13 SERPIND1 CCAR2 IL6 CD200R1 FZD8 PLA2G10 CCL8 PGLYRP4 MEP1B TIMM10 CD83 LRRN1 ARSA MFAP5 RRM2 TMPRSS15 ENO3 LILRA5 PDXDC1 FAM171B NAAA ICOSLG TAP1 PRDX6 ART5 TNFRSF10C SMNDC1 AMOTL2 CCL26 CCL19 DPP7 TMED4 CD177 ANGPTL3 SPARCL1 PTPRM IFNLR1 MYL3 ADGRE2 SV2A CHGA CPE MATN3 IGF1R TGFBI ERBB4 MAPT ADAM15 COL15A1 NRTN FRZB KLK12 RPE DNAJB8 CDH22 MLLT1 PCSK7 TLR2 C1S PLA2G7 CALCB ARHGAP25 CD164 HAVCR1 DIPK2B SAP18 CASP1 NTF4 STC2 LEP PCDHB15 CNTNAP2 DIPK1C FBLN2 TREML2 TFPI2 THOP1 ADGRE5 NPR1 B4GAT1 ULBP2

Column: 12933_2026_3273_MOESM2_ESM.xlsx-Supplementary_Table_S7-Table_S7_The_attribute_of_nodes_in_PPI_network_constructed_using_proteins_associated_with_at_least_six_IR_surrogates
Genes (186): TNFSF12 CCL20 NPY PVR ANGPTL3 GRP CLEC4C PRDX6 CPE CD74 COL4A1 CCL27 TIMP4 BID CTSD CD34 PAPPA GFRAL COL15A1 ANPEP IGFBP2 WIF1 CD160 ANXA5 GH2 PNLIP CCL16 PTPRB CD86 GP2 NFKB2 FLT4 IL6R KLK4 SULT1A1 COMP IL16 ERBB2 FGF19 GCG SCG2 PLA2G7 EFNA1 TNXB PLA2G10 VTCN1 FASLG SLAMF6 S100A4 HRG NRP1 PTH SERPINA12 CCL19 MFGE8 CNTN2 THBS4 IDO1 NMI CTSO TLR1 TLR3 GPNMB ACE2 TFF3 IL36R ASPN RAB6A PRL NOS2 TNR LAMP1 HCST LEP ANGPTL4 IFNG UMOD CASP1 IGFBP1 CTSV PLAU IL10RA ACAN AMBP NRTN LAG3 CXCL17 C3 SIGLEC7 TMPRSS15 PODXL FCGR3B MMP3 THBS2 PSPN SERPINA4 IL1R1 HS6ST1 GAS6 C9 ADM LECT2 PLTP CDH2 KIT FLT3LG ADAM12 HLA-DRB1 PTH1R SFRP1 BSG VTA1 CHGB LIF COL18A1 LGALS1 LAMP2 TSHB CXCL13 TRIM21 LTA GOT1 NTRK2 GHRHR PRELP LIFR IL1RAP GGT5 NUDT2 ICOSLG AGRN GALNT3 F7 F11 AGRP HIF1A PON3 VPS37A CEACAM5 PDCD1LG2 NTRK3 TMPRSS11D LGMN LDLRAP1 PLA2G1B PLAT LPL TNFRSF13C CLEC4G HAVCR1 CLMP MMP13 CD207 PTPRN2 GAL GH1 MET ENTPD2 APOH ITGAM IL32 POMC NDST1 TFPI EPHA4 TNFSF13 LPA PXN CNTN1 TTR COL5A1 LAMA4 MAPK9 KLK14 PON1 KIF1C IL1RN PPY DKK4 CD8A IL18R1 LCAT LDLR DPT CILP NME3

Column: 12933_2026_3273_MOESM2_ESM.xlsx-Supplementary_Table_S12-Unnamed_2
Genes (507): SELE GTPBP2 B4GAT1 TEK IPCEF1 IFT20 ADAMTSL2 DIABLO MPIG6B IGFBPL1 PTPRS PTPRF SPARCL1 SPON1 ITGB1BP2 CALCOCO1 KIRREL2 ICA1 IL7R DIPK2B DSCAM IL18R1 LDLR CTSB KYAT1 ANGPTL7 CAMKK1 SIRT2 INHBC IGSF3 KAZN ADGRE2 AGRP EFNA4 TNFRSF11A GGT5 AMY2B TNFRSF1A AKR7L MIA LAMB1 PDGFRA ACP6 CSF1R DKK4 MAX UMOD OXT DNAJB1 PCDH17 FUOM HMOX2 AGER BLMH RAB2B SMAD1 SMPD1 LAT2 IFI30 HAVCR1 CFB FUCA1 CNST LTA EIF2AK2 NDUFB7 APOA4 KDR CCL16 REN GH1 NCK2 CKB ARSA TBCC CASP3 PLAUR MMP7 ADAMTS13 BGLAP GAS6 CA6 SCARA5 NTRK2 LAG3 OMD REG4 HGF MGLL UFD1 LTBP2 CC2D1A BANK1 CCL20 SPINK1 ANGPTL4 DMP1 SPON2 SIGLEC10 IDUA ADAMTS15 GMPR IFNGR2 IL6 ADIPOQ MATN2 MVK DCTD PDLIM7 ADGRG1 FABP4 ENTPD5 CRIM1 APOE COQ7 PRCP CELSR2 MYH9 LBP ERBB2 CTSO RILPL2 CCL11 PILRA STAT5B CD28 PAMR1 SAXO6 TSHB GPD1 PAM CDKN1A WFIKKN1 ART3 CXCL3 KRT18 CHI3L1 ACAN ADD1 FABP3 SIT1 MUC13 PTS LACTB2 PIGR C1orf56 TFF1 SMAD3 EFCAB14 CHCHD10 ADH4 SCGN CDH15 TPMT BAG6 APOM CCL21 PON3 BAG3 INPPL1 SULT2A1 CES1 BCR ALDH1A1 KIT SNAP29 TST IGSF9 PLA2G15 MPHOSPH8 TPK1 CD48 SERPINI1 HEPH CHAD KLK10 CFHR5 ITGA5 PTH CDCP1 KLK14 ICAM1 LPL CLEC3B KLK7 SIGLEC6 ACY3 EGFR MITD1 CEMIP2 SPRY2 GDF15 TNFRSF10A GOLM2 ADGRD1 BAIAP2 AOC3 FTCD HSPB6 FOXO3 FCAMR OCLN FST MSRA TNXB RAB6A FGF21 ITGAL SWAP70 FGFBP3 CNTN3 NRP1 NCAN NOMO1 NRCAM KRT19 TNFSF10 CCN1 ROBO1 MILR1 MAPK9 ALCAM CA14 SPINK4 ACE2 GPC5 VPS37A CRELD1 GC HS3ST3B1 F9 VPS53 BMPER CDH1 GGT1 ITGA2 CD22 VNN1 BCAN SPINK5 CRKL OTUD6B CD69 GRP CD300LG CDNF SPINK2 IGF2R NRGN PPP1R14D COL1A1 CDH17 CD34 SEZ6L2 ATRN GRAP2 ATP5IF1 CCL27 TFF2 ERBB4 CSF1 NEFL CA12 ITGA11 GMFG CTSZ NTRK3 APOC1 PLXNB2 TFPI NHLRC3 S100A4 SEMA7A LGALS8 RTBDN GUSB CLEC4G CLEC1B HPGDS ORM1 SESTD1 FIS1 CCL23 COL15A1 CD80 PTPRB B3GNT7 PPP1R12A SERPINA9 RBP5 GAL C1QTNF1 RGMB OGFR SERPINB6 FCN2 IL1R2 FLI1 ARHGAP1 C4BPB RABEP1 IKBKG THTPA TNFRSF10B BMP4 GYS1 TREH TNFSF12 LYN BTC GNPDA2 MATN3 CD300LF C7 OPHN1 TNN OGA GSTA3 GSR CMC1 IL5RA PAK4 CDHR2 SMAD5 ECE1 AXIN1 IL7 COL6A3 NAA80 CD163 F13B ARHGAP45 GP1BA FGFR2 PLA2G7 GIPC2 HMOX1 FOXO1 SNCA FHIT CES2 FGF19 PLPBP F12 PCSK9 RSPO3 MYBPC1 GLA ARF6 KRT5 IL1RN TPD52L2 GFRA1 APOH TNFRSF12A MSR1 TAB2 CPA2 IGFBP1 ERBIN GOPC TGFA PDCD5 AP3B1 CD1C CD99L2 TJAP1 TACC3 GSTA1 PILRB CTSD TNFSF11 PLXNA4 DBNL OBP2B OMG LACRT ANGPTL3 HTRA2 HAO1 YES1 CXCL8 CHL1 ENPP7 NFASC CNTN2 RET GLB1 TBL1X PKD1 HYOU1 CILP HEG1 IGFBP3 NFATC1 FGFBP1 PLA2G1B KLRB1 ASGR1 CRHBP MTSS2 CD8A DOK1 DRG2 SNAP23 HSD11B1 MRC1 RAPGEF2 SERPINB9 WFIKKN2 ACADSB ARHGEF12 MAP4K5 WIF1 PDZK1 VSIG2 ELN MAN1A2 VAT1 FCAR SDC4 CBLIF LGALS4 FASLG BPIFB2 RBM17 SHBG ACP5 ARB2A NAGK NPTX1 TPP1 CES3 SIGLEC7 SLAMF7 HHEX CHMP6 LTBP3 MMP12 MASP1 ADGRE5 DCBLD2 CRH PEPD CHMP1A C2 PRSS8 UPB1 IRAK1 GHRL KLK13 ACY1 FABP2 AFM TNFRSF10C AGRN PRAP1 RTN4R REG1B GALNT10 WASF1 ABL1 SH2B3 APOF SUSD1 SMAD2 ASAH2 AGXT OPTC CCL15 TREM2 APOD FAM3C ERBB3 FGFR4 IGFBP2 IL10RB FCRL5 TFF3 GGH PSG1 TNFRSF11B PODXL2 SIRPB1 ITGBL1 FAS LAMA4 THPO CCS MXRA8 SGSH SLC39A5 BACH1 DAAM1 MET CCN4 RBP2 KLK4 CPM DOK2 CDH2 SYAP1 PLTP DTX3 MCFD2 APPL2 SSC4D
